Source: Rummagene, which extracts columns of genes from supplementary tables. Genes are given as human symbols even where the study used another organism, and not in the table's order.

Genes (28): C8B, CARD14, COPA, IFIH1, IL10, IL23R, IL36RN, JAK1, LACC1, LPIN2, LRBA, LYST, NFAT5, NLRC4, NLRP12, PLCG2, PRF1, PSMB8, PTH1R, RIGI, SLC7A7, STAT2, STAT4, STXBP2, TNFAIP3, TNFRSF11A, TNFRSF1B, TREX1
Column: fmed-10-1257045.nxml--Unnamed_0

Genes (24): COPA, IFIH1, IL10, IL23R, IL36RN, JAK1, LACC1, LPIN2, LYST, NFAT5, NLRC4, NLRP12, PLCG2, PRF1, PSMB8, PTH1R, RIGI, SLC7A7, STAT4, STXBP2, TNFAIP3, TNFRSF11A, TNFRSF1B, TREX1
Column: fmed-10-1257045.nxml--Unnamed_2

Paper: PMC10685903
